Paper: PMC10199617
Gene lists read by software from the paper's tables and supplementary files (Rummagene). Names were converted to human gene symbols, whatever the organism studied; row order is not kept.

Column: 12906_2023_3987_MOESM1_ESM.docx-0-ESR1
Caption: A total of 23**1**  Additional file 1: Table S1. Genes related to 24compounds. Table S2. GO Analysis. Table S3. KEGG Pathwaysanalysis
Genes (6): AKR1B1 CYP3A4 HSP90AA1 IL2 MMP1 SLC5A1

Column: 12906_2023_3987_MOESM1_ESM.docx-0-ESR2
Caption: A total of 23**1**  Additional file 1: Table S1. Genes related to 24compounds. Table S2. GO Analysis. Table S3. KEGG Pathwaysanalysis
Genes (7): ADORA1 EGFR ESR2 HDAC1 IL2 MMP9 TDP1

Column: 12906_2023_3987_MOESM1_ESM.docx-0-ACHE
Caption: A total of 23**1**  Additional file 1: Table S1. Genes related to 24compounds. Table S2. GO Analysis. Table S3. KEGG Pathwaysanalysis
Genes (7): AKR1B1 AR CA9 F3 PRKCA SLC5A2 TNF

Column: 12906_2023_3987_MOESM1_ESM.docx-0-ESRRG
Caption: A total of 23**1**  Additional file 1: Table S1. Genes related to 24compounds. Table S2. GO Analysis. Table S3. KEGG Pathwaysanalysis
Genes (7): ACHE APP CA2 KDM1A MET MMP2 PGR

Column: 12906_2023_3987_MOESM1_ESM.docx-0-TAAR1
Caption: A total of 23**1**  Additional file 1: Table S1. Genes related to 24compounds. Table S2. GO Analysis. Table S3. KEGG Pathwaysanalysis
Genes (7): ACHE AKR1B1 AKR1B10 ELANE KDM1A MMP9 PPARG

Column: 12906_2023_3987_MOESM1_ESM.docx-0-Unnamed_6
Caption: A total of 23**1**  Additional file 1: Table S1. Genes related to 24compounds. Table S2. GO Analysis. Table S3. KEGG Pathwaysanalysis
Genes (6): AKR1B1 CA1 CA9 HSP90AB1 IL2 NR3C1

Column: 12906_2023_3987_MOESM1_ESM.docx-0-Unnamed_7
Caption: A total of 23**1**  Additional file 1: Table S1. Genes related to 24compounds. Table S2. GO Analysis. Table S3. KEGG Pathwaysanalysis
Genes (7): AKR1B10 CA12 CA5A HDAC1 IL2 PTPN1 STS

Column: 12906_2023_3987_MOESM1_ESM.docx-0-Unnamed_8
Caption: A total of 23**1**  Additional file 1: Table S1. Genes related to 24compounds. Table S2. GO Analysis. Table S3. KEGG Pathwaysanalysis
Genes (6): CA12 CA9 PSIP1 PTPN1 SHBG TNKS2
